Source: Rummagene, which extracts columns of genes from supplementary tables. Genes are given as human symbols even where the study used another organism, and not in the table's order.

Genes (15): ADIPOQ, ANKRD1, ASL, CEP170, CXCL12, DGAT2, DUSP29, FABP4, FADS2, IGFBP7, LIPE, PLIN4, UCP3, VASP, VCL
Column: 12864_2025_11997_MOESM2_ESM.docx-0-Gene; 12864_2025_11997_MOESM5_ESM.xls-Results-Unnamed_4

Paper: PMC12465669
